Gene lists read by software from the paper's tables and supplementary files (Rummagene). Names were converted to human gene symbols, whatever the organism studied; row order is not kept.

Genes (19): CD276, CDK1, FN1, GJA1, GLUD1, HES1, ITGB1, MAP1LC3A, MSH2, MYH11, NR2F2, PDGFRB, PLK1, PPIF, RPS6, RPS6KA1, SOD1, SOX2, TFAM
Column: MOL2-11-1156-s008.docx-3-Gene_nameb
Caption: identity of the cell lines was validated by genotyping of the isolated DNA (Table **S2**)  Table S2. STR profiles of MPNST cell lines*. Table S3. List of tested compounds. Table S4. (A) QC‐scores from viability assay (CTG). (B) QC‐scores from cytotoxicity assay (CTX). Table S5. Cell viability assay (CTG) data. Table S6. Cytotoxicity assay (CTX) data. Table S7. Protein expression data from reverse phase protein lysate microarray (RPPA)a. Table S8. Primer sequences  Click here for additional data file

Paper: PMC5579334
